Paper: PMC11292577
Source: Rummagene, which extracts columns of genes from supplementary tables. Genes are given as human symbols even where the study used another organism, and not in the table's order.

Column: JCMM-28-e18574.nxml-TABLE_4-Gene_symbol
Genes (8): CDKN2A, DLD, FDX1, GLS, LIAS, LIPT1, MTF1, PDHB
